Paper: PMC9366155 (part 2 of 2)
Gene lists read by software from the paper's tables and supplementary files (Rummagene). Names were converted to human gene symbols, whatever the organism studied; row order is not kept.

Column: Supplementary_Data7.xlsx-Sheet1-Unnamed_3
Caption: were overlapped in two groups using TargetScan Human7.2 and Funrich software 3.1.3 (Fig. 3A; **Tables SVI**)  Supporting Data
Genes (293): STX7, CTNND1, TMEM106B, PDK4, ARHGEF12, PIK3R1, ISCA2, PERP, ARHGAP20, MTX3, POGLUT3, CNGB3, ZMAT3, ULK2, MECP2, MIX23, TFAP2B, PHAX, TGFBR2, CPOX, AGO1, WASF2, BDNF, SDK1, TMEM178B, KIAA1549L, CCNY, ZNF704, DYNC1LI2, SYNCRIP, HCFC2, PRUNE2, NR4A2, MAP3K9, VAPB, BCORL1, CISD1, PARP11, ASB11, WDR12, ZBTB24, ZBTB18, DR1, KANSL1L, KCNJ3, TSC1, GJA9, OTUD4, DIAPH2, DCUN1D3, ATL3, DPP10, CTDSPL2, QTMAN, SERTM1, HSP90AA1, FNBP1, CCDC178, CSTF1, MLLT6, PDE7A, CALCRL, CPSF7, ZBTB8B, GPR63, SCAI, VEGFA, RPP25, PRXL2A, B4GALT6, NFE2, MYH9, BEND6, LYPD6, ADCY2, DYRK3, BMPR2, POLR3G, ERCC6, SND1, AJAP1, ATPAF1, KCNN1, SLC24A2, RBMX, RNF4, PKIA, ELF5, LRIG2, TRAF3, CD177, PANX2, TENM4, TET3, CNOT9, CDYL2, MXI1, UBR5, POLR2M, HMGB2, GID4, EIF4E, ADAT2, UBE2K, NFAT5, DCTN6, SHOC2, CISH, ANKFY1, PDE4B, ST6GAL2, CDK17, FOXM1, ERC2, SMIM14, TRIM44, GOLGA4, CAPN6, PGM3, ZMYM4, SLC16A10, GPR180, FGF7, GPR155, GUCY1B1, PTPRG, SNAP25, OGN, P4HA2, PSMD1, GPR75, MYCBP, SAMD12, SMC2, MRPS23, DDX52, GINS2, KLHL7, PLPPR5, VEGFB, IL13RA1, CTBS, ST8SIA1, GCOM1, CLDN8, SREK1, IGSF10, TMEM273, LNPEP, CKS1B, GTF2E1, MEX3A, TWIST1, AAK1, HOMER1, LARP4B, TMEM184A, CMC1, RCHY1, ZBTB40, NHS, MAP2, ERBB4, AGPS, CREBBP, GRIP1, CSMD1, HDIP1, ZHX3, MTUS1, BTF3, CBFA2T2, LAD1, RHOA, ZNF507, KIF5A, SC5D, IPO9, KLHL18, SETD9, IL10, GSTO2, ARCN1, EHF, BLTP3B, ACAP2, GNPTG, TGFB2, NFIA, EPB41, GLIPR1, SPRY1, RCAN2, BRSK2, TMEM64, ZNF516, ALDH1L2, SOHLH2, THAP1, TXNDC2, LPCAT1, MDM4, ZBTB38, SP1, RANBP17, NEBL, KPNB1, CDH1, CCDC30, TKTL2, SLC25A12, WNT7A, PCNP, UBA6, CALM3, ACADSB, KPNA4, GPHN, CDS1, C15orf61, VEZF1, QSOX1, KCMF1, ROCK1, CCDC169-SOHLH2, WDR41, RRAGB, RAB3GAP1, NFIX, RAP2A, EXD2, ERG, PPM1D, LUC7L, SCAF8, PRICKLE2, ALG9, TFG, FSD2, GPR22, DNMT3A, CDK19, ST6GALNAC5, VWDE, ZNF24, FADD, RNF8, HELT, ZFPM2, ETV3, IPO7, FUT9, SH3BGRL2, RWDD1, TGFB1, ARGLU1, PKP4, SLC6A5, GHSR, PABPC4L, ENTPD7, XKR7, NKX6-1, WT1, SESTD1, ELOVL7, MET, CLDN22, DDX3X, CAMK2D, EXO5, UBE2H, LURAP1L, AEBP2, MEF2D, TLCD4, RAD23A, DCUN1D5, SLC7A6OS, CFL2, BDP1, SLC41A1, ZBTB10, PBX1, ATP6V0A2, RASSF9, LMBR1, TIMP4, UBE2V2, INO80D, HMGCR, ZDHHC17, RAD23B

Column: Supplementary_Data7.xlsx-Sheet1-Unnamed_4
Caption: were overlapped in two groups using TargetScan Human7.2 and Funrich software 3.1.3 (Fig. 3A; **Tables SVI**)  Supporting Data
Genes (294): DRGX, SLK, ABHD17A, TMEM178A, SH3GL3, FAM167A, PAX2, PHB2, MAN2B2, IGFBP3, S1PR2, CCDC74A, HOXD9, HADH, CERS1, CYP4F11, TBX3, MED22, ATCAY, TWSG1, DNAJC4, PITPNC1, TAFA1, ATP2B3, ATP9B, NUTM2B, RNF8, BEND3, COX19, PCDHGA1, ARHGAP17, H3C6, GULP1, ADA2, PCDHGA4, SLC48A1, TMEM178B, MFSD12, MTSS2, SEC14L2, UBXN10, DSP, CCDC180, NCDN, GDNF, NKD1, ACAD8, KIAA1549L, RGS9BP, STARD7, KPNA6, CCNE1, TMEM138, SFXN3, SF3B5, TFAP2C, INSYN2A, PCDHGB1, GRIA1, ELOVL2, PCDHGA7, THOC3, ZNF282, FNBP1L, ENPP4, TENT4A, EDF1, PCDHGA5, MRPS21, UQCC1, NUTM2A, TEAD1, MICAL2, PCDHGC3, FEZF2, TMEM250, CD302, PRKCB, TGM3, DTX2, KDM8, PCDHGA2, SLA2, DLGAP4, SLC6A1, ELF2, F12, CALN1, PAK3, MVD, COG3, SDK1, APBB3, ATPAF2, DPT, SERINC2, AGGF1, ELOVL5, GIT1, CD99L2, VAT1L, SLC35D4, TSTD2, ZNF736, GYG2, OSBPL3, PLD5, RIN2, PON2, IDH2, PCGF3, PDGFRA, ACADS, TAF3, PITX1, ZNF365, FMO2, CIB1, BTBD3, GPR156, ANKRD49, DNAJB1, TBC1D10C, PHC1, RBMS1, KDSR, LPL, MRM1, AP4S1, MIB2, USP11, KRT23, CNNM3, RRAD, MYO19, TRIM73, ADAMTS13, IDS, LIN54, ADRM1, PTP4A1, PLEKHM1, XYLT1, FER, TATDN2, DHRS12, TSPAN14, H2BC21, LEMD2, LAGE3, VAT1, DDI2, ADAM12, ZNF528, RPS11, ZNF827, DPP6, B4GALT6, ZNF74, CFAP61, ZNF512B, PSMG4, HPS4, MGAT5, F11R, GATAD2A, STIMATE, PCDHGC5, DNAJC27, GFRA3, PCDHGA6, CHST15, JAM2, RPS6KA2, USP40, CD276, NRGN, PCDHGA12, GCDH, ST13, SLC32A1, CCDC185, ATOH1, MUL1, MARVELD3, KLF13, GPX1, SRRM3, SNX1, SLC16A10, PCDHGA10, PCDHGA11, RNF182, ISY1-RAB43, TCEANC2, BTNL9, ATF5, MNT, CABLES2, PCDHGC4, VSX2, PI4K2A, PPP2R2C, EGLN1, KCNJ3, RITA1, PCDHGB7, SIGLEC15, ATP6V0B, PDPR, MEX3B, TANC1, CNTNAP2, OLFM1, AMT, MAGT1, BCLAF1, ZG16, GAN, PCDHGB3, NF1, CFAP161, KCNE4, STX3, AKR1C2, PCDHGB4, ACTR1A, RNFT2, SPATA18, PRR18, ST6GALNAC6, SIDT2, PCDHGB6, SGSM1, MARF1, SRL, LY6E, UBAC2, NUDT18, MYO1H, FUT9, PDGFA, PCDHGA3, GGA2, DISC1, PTGDR2, ZNF418, PTPN11, IFI35, DCANP1, TRIM58, TIFAB, EPN3, ZNF594, CCM2, RNGTT, EBF1, PCDHGA8, ADORA1, TMPRSS11B, TRIR, ACBD3, ZNF627, PFKP, PCDHGB2, LARP4B, SLC35A1, PPAT, MED14, STK40, SLC1A7, HCFC1, PUF60, FAM114A1, ZNF257, EOGT, VENTX, ZNF182, REL, KIF3B, MORN3, ST3GAL1, NTNG1, SH2D4B, RCOR1, C1QL2, BCL2L10, SEL1L3, RPRD1B, AHCTF1, C11orf96, ZNF275, KCTD2, PCDHGA9

Column: Supplementary_Data7.xlsx-Sheet1-Unnamed_5
Caption: were overlapped in two groups using TargetScan Human7.2 and Funrich software 3.1.3 (Fig. 3A; **Tables SVI**)  Supporting Data
Genes (318): VPS13B, CDK19, LNPEP, SLC35E1, TIMCC, LIN54, JAKMIP3, OTX1, SPOUT1, PATJ, FOXH1, UBE2G1, FCHSD2, TNFAIP3, PNISR, OLFML2B, TBPL1, ZCCHC3, PHF2, GINS2, NUFIP2, GPSM2, NEDD4, DAB1, FOSL2, LPP, HEATR5A, NCOA2, GAB2, ANKRD52, ROMO1, RAB22A, SATB1, PLEKHA6, THBD, UBE2Z, KLHL20, ZBTB47, POU2F1, BEND3, KCNA1, AMIGO1, PLXNC1, VMA21, DDI2, GMPR, KCMF1, SULT4A1, SUCO, MEF2D, DUSP16, DICER1, BMP2K, HMBOX1, PSME3IP1, KCNJ2, ENC1, KLHL15, LAT, CNTNAP1, SNRK, SORBS2, ZBTB20, SLC2A13, CEP85L, HCFC2, FBXL3, PDE1B, HIF1AN, TWF1, FBXO28, CACNB3, TLL2, NEO1, CHRM3, CLCN4, KPNA6, ISL2, DIRAS2, VSTM4, SH3KBP1, SGPL1, XYLT1, FER, FRS2, UBTD2, ENDOD1, RORA, DPP10, TRIM2, PDE4D, YWHAB, PARD6B, CHRM2, MRPL27, MARCHF5, KIF3B, CDK2, BRWD3, RBBP8, IGF2BP2, HCN4, ZNF394, STAM2, ZNF367, HIF1A, ERI1, KDM5B, RASAL2, ASXL2, NEDD9, C1orf21, CDH6, PTPMT1, ZBTB4, CDS2, CLCC1, BRWD1, TMEM170B, PPP6C, YPEL5, EXPH5, UNG, TRIOBP, FAF1, CADM2, PDGFC, VAT1L, ALCAM, HOMER1, SIX3, MDGA1, NXT2, STRIP2, RTN2, FZD3, DOCK4, RAB11FIP2, MFRP, ZFP36L1, WNT9A, SLC6A6, SPIN1, CRIM1, KCTD16, RIMKLA, ADD3, ATP13A1, MAP3K1, FUBP1, KIT, NR1H2, IGF1, ORC2, THBS1, ZNF280C, KLF7, ATXN2L, CIMIP2B, ATXN1L, TRIB2, CLIP3, PRKACB, RAB5C, QTMAN, MESP1, PSD3, COLEC10, CCDC171, UQCRB, ZBTB44, RCOR1, ACACB, FRYL, SMARCC2, USP24, AEBP2, SLC50A1, CNR1, CDC42, PURB, SIK3, MBNL1, ZNF704, CAMKK2, TLL1, CSRNP3, MACIR, SYNCRIP, GIGYF1, IRF2, FAM229B, MYLK, EPB41L1, GTF2A1, ORAI3, SH3BP4, SLC12A6, TMEM248, RUNX1, ZC3H12C, INSYN2B, SOCS5, MAPK1IP1L, RABGAP1, F3, NR3C1, GNAS, HMG20B, NRG2, CCND2, HMGCS1, ONECUT3, PHAX, RASA2, CCDC88A, XYLT2, ZCCHC24, ZNF618, KDM2A, NAV1, KIAA0232, NACC2, PHC3, ONECUT1, SAR1A, ANKRD13C, NAA50, TAL2, LIN28A, SMG1, ETV6, ZCCHC4, UBP1, STK4, MAPK4, HRK, TRPC4, RNF145, ERBB2, SMAP2, BHLHE22, LIF, GLG1, CCN2, MIGA1, CDK14, ATM, NOTCH2, DIP2C, CBX5, RTRAF, INO80D, MANEAL, HSF5, PTGFRN, PRDM6, SMAD2, ROBO2, CREBL2, ATP8A1, ADAT2, NFAT5, TENM4, MTF1, TEX2, CAMK2N1, MAP7D1, GRWD1, JADE2, RNF19B, SON, KCNA2, BTG3, FGF1, EPHA7, PTP4A3, KCNH7, TRAPPC8, SLC35A3, UHMK1, ABTB2, FAM3C, SIM2, TPM3, NREP, MBOAT2, DAAM2, JMY, ZFP69B, RAB9A, WNT8B, MYO1C, CEMIP2, EHMT1, LMO4, HSF2, PHF19, KCND3, BBX, TAOK1, NCOA1, LSM14B, RNF146, ESR1, TTPAL, TENM3, ANK3, CTDSPL, SOX6, NACC1, ATXN1, TNRC6B, FNDC3B, PAPPA, GCLC, ZFP62, ANKRD50

Column: Supplementary_Data7.xlsx-Sheet1-Unnamed_6
Caption: were overlapped in two groups using TargetScan Human7.2 and Funrich software 3.1.3 (Fig. 3A; **Tables SVI**)  Supporting Data
Genes (311): MYBL1, PLEK, UGT1A6, SPAG9, UGT1A8, MMP16, ST3GAL5, ACO1, CRIP2, SLC25A3, SFPQ, KEAP1, PRDM10, FKBP5, UBE2V2, FOXA1, SOX5, HMGCS1, PPM1L, KCNJ2, TSPAN4, YPEL5, FZD4, RSPO3, ENPP5, SIRAL1, C1orf21, SPDL1, ZFAND5, IPO5, RARB, NPC1, NAP1L4, TNFAIP3, GNA13, MSANTD4, SLC35C1, OSBPL11, SNX18, RASA2, BEND4, NIPBL, TCERG1, REEP3, ZNF660, PTPRG, UGT1A10, ZFR, STX16, MAP2K4, DLC1, GPR6, SOX17, MNX1, EPN1, LETM2, OLIG3, CTNND2, TP53INP1, KCTD12, BRMS1L, DR1, FAM220A, SIK1, FAM168A, BRI3BP, EXOC5, KLF3, PGRMC2, PITX2, BRWD1, CDK13, SIAH1, TTLL7, RFX1, HCAR2, ERG, CRMP1, SAXO6, HCAR3, ACOT7, MED13L, TMEM216, P2RY1, CBX5, SLC18A2, HMG20A, STAT5A, TADA1, SLC1A1, IDE, ZCCHC24, MAP2K7, HNRNPF, ZMPSTE24, PAPLN, PCNX4, ULK2, AGFG2, FUS, NAP1L1, CYP26B1, ATP6V1C2, GAB1, MAPK1, BCAP29, HNMT, FOXC1, DCTN6, RNF185, B3GNT5, TLCD4, CCND2, MYRIP, TFAP2C, LYPLA1, CIAO1, CCDC80, PAQR9, RAB5A, YTHDF2, LPGAT1, CDK8, SRM, GATA3, C6orf120, IKZF2, PAX3, CDC42EP3, ZNF385D, GPR12, UBA6, ATAD2B, FBXL2, ANP32E, TRHDE, RBM7, SLC20A1, LHX1, DNAJC13, UGT1A9, NDNF, MAP7D1, MAGED4B, KIF17, CCNL2, HIPK1, ELMOD1, TRIM23, RYBP, SCD5, KIF3A, HMGB1, FBXW2, VCAN, RAB38, PHF21A, ADRB1, IRS2, TMEM170B, NDFIP2, CDC14A, PAPOLG, GPR137C, CDV3, CBL, GNPTG, HGF, CGGBP1, MARCHF7, SLC6A5, ZNF436, PTP4A1, TMEM70, ALG2, PFKM, GJC1, SRC, RHEB, MYT1L, ELAVL2, FHIP2A, PHYHIPL, NME1, UGT1A5, ABCE1, C21orf91, PDXP, SLC71A1, B3GNT2, PLAGL2, ARHGAP23, SIRT1, AKAP11, TGFB2, UGT1A3, KHDRBS2, GLRX, KIAA0408, EPGN, RWDD4, OSBPL1A, CELF6, RNF11, TTR, PLCXD3, WTAP, ZEB1, UBASH3B, EPHA2, ARL4A, TREH, DCP2, NUDCD1, CAMSAP2, STAG1, BRD3, DMWD, OGT, VSIG8, MBNL1, SERINC1, UGT1A4, SOX6, STIMATE, CEP43, GSG1, BAHD1, HECTD1, DSTYK, MN1, PANK3, CCNE2, ZDHHC7, APBB2, TNPO1, MAGED4, PLCL1, PRELID3B, LPAR3, YWHAG, ELK3, SLC35D1, RANBP6, SCHIP1, ZBTB46, CALCR, RAPGEF2, GATA6, STX2, IQCJ-SCHIP1, YY1, NABP1, GPC2, CDC25B, ST3GAL3, ZNF281, LAMTOR3, DDX5, ZNHIT3, GRB2, BHLHE40, RNF145, NIPAL3, PEX5, SNAP91, GNAI1, YAF2, FAM184B, STAT4, FOXJ3, RFX7, ATF5, LYPD6, DOCK4, TRAPPC8, MATR3, HOXA11, IFNAR1, UGT1A1, CFL2, SLC17A6, TSC1, MINDY3, LUC7L3, EDEM1, CCDC6, HOXC13, URGCP, TMEM135, ERC2, MMP24, FOXA2, HDIP1, TMED9, PIGW, TFRC, TNKS2, EPHA7, EXOC7, UGT1A7, ATF7IP, GIGYF1, AKIRIN1, HCN1, SREK1IP1, TCF21, AMOTL1, SOBP, ARHGEF18, JMJD1C

Column: Supplementary_Data7.xlsx-Sheet1-Unnamed_7
Caption: were overlapped in two groups using TargetScan Human7.2 and Funrich software 3.1.3 (Fig. 3A; **Tables SVI**)  Supporting Data
Genes (554): ADGRA3, TXNDC5, GOLGA4, TEPSIN, DESI2, ABI3BP, AKAP10, TMTC3, RAPGEF4, SMIM14, ZNF280B, CSNK1A1, TBPL1, LHX5, ADAM19, FAM133A, MMD, JARID2, PDCD10, SNAPIN, EPC1, RAB7A, FBXL14, MAP3K21, STIM2, CHL1, UBE2I, RAB8A, ZNF608, CYP24A1, RANBP9, CCNT2, GLUD1, BDP1, LYSMD3, VAT1L, SKP2, ZFAND5, TMEFF1, YOD1, SCYL3, ITGA8, SOCS6, KCTD16, NFIB, ZNF711, LRRC17, FOSL2, FAM81A, RUNDC3B, B4GALT6, PCGF5, MICAL1, ADAMTS3, SURF4, PLPP6, PIGX, DCUN1D1, GABRA5, FKBP3, RAB4B, ABHD6, YBX1, HLF, FBXO45, PGM1, UBE2D3, LHX1, RWDD4, MINPP1, HMGB3, PPP3CA, AP3S1, RASEF, KDM3A, XPO1, CAPN5, ATP8A1, DNMT3A, STX2, PRDM1, NEUROD1, CCDC117, CTHRC1, REEP3, IL1RAPL2, ZDHHC20, SCN1A, E2F7, OXR1, CALCR, FGF20, THAP12, ZNF382, SIX4, ZNF200, INO80D, UBE2D2, AZIN1, RAP2C, SEMA3A, NAALADL2, PSEN2, ADRA2A, LIN7C, UBE2J1, CCDC71L, KCTD8, PPP1R2, TENT2, NUS1, MAP3K12, CALB2, MSANTD4, SAP30, SOS1, UCP3, PHETA2, ADAM12, RASD1, PCDH20, ZFC3H1, MBTPS2, PI4K2B, TMEM170B, ERG, UBAC1, ANKRD17, OSTM1, RASA1, DDIT4, VIP, KXD1, DOLPP1, DNAJC13, ZPBP2, MIA3, TTLL7, INSIG2, ZNF521, DDAH1, CELF4, KLF9, EXTL2, GPR150, NKX2-2, ZBTB11, AMOTL2, STRIP1, PRPF40A, FRZB, LRFN2, YPEL2, ABL1, WDR82, TUSC3, RUBCNL, ANKRA2, TAF4B, USP2, HIVEP1, SCAF4, CACHD1, LONRF1, SLC35A5, ACTC1, DBF4, MBNL3, PGP, ATL2, RARG, WNK3, PDCL, C9orf72, SEC22C, FOXG1, TMCC1, LCOR, DGKH, PICALM, PPIL3, COL9A3, CCNY, FZD3, RNF220, SLC35D3, MAML1, TRO, AP2A1, MICOS10, SLC35F3, ADAM9, GLCCI1, GNG10, PABPC1L2A, CARF, PTPN13, SYNGR3, TTPA, ITSN1, NDEL1, DNAJC25, CYYR1, FUCA1, BECN1, CCDC148, TMEM181, RAB3D, RAB22A, BTBD10, TMEM106B, TRAF3IP2, GNAQ, GLUD2, PCLAF, FRMPD1, MTDH, RARB, ITGA4, DLGAP2, SOCS1, GRHL2, CELF3, CELSR3, CAT, FRMD6, IRX4, RAP2B, SEPTIN7, GOLGA1, PTP4A1, RCBTB1, SH2B3, DOC2A, ASB3, MBNL1, CHST2, VIM, PCGF3, WWP1, PPP1R14C, GRAMD2A, CDCA7, NKAIN2, ZCCHC2, SETD3, LIN28A, FXR1, EAF1, GAN, JDP2, OMG, ADRA1D, POLE3, CDC37L1, FAM13C, TMEM87A, MSANTD3-TMEFF1, HEPHL1, SRSF10, POLR3G, PPTC7, RAB27B, NEUROD6, TWF1, GALR1, GFPT2, SLC7A10, CSAD, NRBP1, ATG5, PBRM1, PIP4K2A, R3HDM1, CCDC178, TRAPPC14, EDEM3, FAM110B, YTHDC1, ZBTB18, P4HA1, DCUN1D3, CPNE8, SHOC2, MOV10, SCN9A, B3GNT5, NAGPA, ARF4, IP6K3, FOXB1, TRPM7, ZNRF1, ACTN1, RNF34, SLC35B4, METAP2, LHX8, ANKS4B, ESCO1, DNAJC25-GNG10, CCNE2, SH3RF1, ARID4A, PABPC1L2B, PPARGC1B, SIX1, TCF7, EED, LARGE1, ITGA6, SNX16, PEX5L, LRMDA, RRAD, CYRIA, PAAF1, FOXD1, EVX2, DEXI, PHACTR2, CARS1, WDR44, ING5, RAB15, FLVCR1, ELOVL5, PLAGL2, SNX10, CFDP1, CNTN4, RAD23B, RFTN2, VOPP1, CHST1, NEDD4, EPB41, DIP2B, HTRA3, SPHKAP, SLC35F1, EPG5, POP1, CYSLTR1, ANKHD1, CUL2, ANO4, MEX3B, GSKIP, CAMK2N1, TMEM229A, ELMOD2, LCLAT1, DGKZ, SUCLG2, SLC29A3, STK39, CFL2, GTF2H1, BRD10, YAF2, RGS17, IDH1, PSMD7, SLC5A11, EML1, GNAO1, TVP23B, HOXA11, FANCF, TEX2, GLDC, RAB32, CLRN1, SEC23A, TMED2, RNF157, USP48, ACTR3C, VPS26B, CBX3, CCDC97, S100PBP, CALU, FAM43A, KMT2C, TRIM23, HOXB8, ATF1, AVEN, DCBLD1, KLF10, RTN4R, COL13A1, LGI1, CAMK2N2, FAP, PPARGC1A, MIGA2, RALGDS, NECAP1, PGM3, TASP1, SEMA6B, MAB21L1, PDSS1, PPP1R18, KCNA4, JAK1, SLC6A9, PDE7A, NRXN3, ARL15, CCDC43, NEFM, DOCK7, CHD1, GJA1, SEC61A2, ELAVL2, JPH4, MAP3K2, SCN2A, TIA1, HOXA1, MYBL2, RHEBL1, ERLIN1, SNX18, PFN2, TBC1D10B, UBE3C, CBFB, GNA13, IER5, GCLC, LMBR1L, CBX2, DRC9, LRRC8D, ELAVL4, EFR3A, SLC22A5, ARL4A, BCL2L11, SOCS3, STOX2, GNAI2, MZT1, PPID, TFDP1, LSM14B, PDE5A, ZBTB41, LHX9, TCIM, GPR75-ASB3, SMAD1, GRIA2, OVOL1, EDNRA, RTCB, JAKMIP2, VKORC1L1, VAPA, N4BP2, FAM91A1, CAPZA1, UBE2F, USP45, GRB10, GALNT3, RNF122, RORA, ADO, TNRC6A, GATA5, NHLH2, RABGAP1L, P4HA2, STAC, SNAI1, SMAP1, SLC25A34, BCOR, PARP16, COL25A1, ORC2, RAP1B, MKRN3, CA10, GALNT7, CYB561, GATM, VCF1, NR4A2, RAB38, PIP4K2B, CAMK2D, KLHL20, TMEM121, AP4E1, GNPDA1, SRSF7, REV1, EPDR1, YPEL5, SLC41A2, MAN1A2, CEP76, WDR7, CCNK, KLHL28, GMNC, KLF11, CPOX, ARL6IP6, HLX, PIGA, PGCKA1, BEND7, MBOAT1, SSR3, MAP3K5, ZDHHC21, PRRG1, PHETA1, ACVR1, TTC39A, TENT5A, DLL4, ATOSA, RUNX2, RFX2, EPC2, MFSD11, SDAD1, UBE2V2, MIER3, PON2, SOX4, GALNT1, BNC1, NECTIN3, GABRB1, DLGAP1, SLC35F4, LIN28B, YWHAZ, RPRD1A, LYN, SOX9, RFX6, NRBF2
